Paper: PMC7653045
Gene lists read by software from the paper's tables and supplementary files (Rummagene). Names were converted to human gene symbols, whatever the organism studied; row order is not kept.

Column: 41467_2020_19464_MOESM5_ESM.xlsx-Supplementary_Data_3-Protein
Caption: previously reported to be transcribed, either in normal or diseased human cells34 (Supplementary Data **1**)  Supplementary Data 1-5
Genes (27): SPA17 CTAG2 PRAME PASD1 MAGEA4 MAGEA2 PAGE4 MAGEA8 MAGEA3 CSAG2 MAGEA9 SART3 NUF2 CNTN2 IGF2BP3 MAGEC2 HMMR MAGEA12 IGSF11 CTAG1B SPANXB1 NUDCD1 MAGEC1 SSX2 MAGEA1 MAGEA10 PLAC1
